Gene lists read by software from the paper's tables and supplementary files (Rummagene). Names were converted to human gene symbols, whatever the organism studied; row order is not kept.

Genes (5): CEP164, FBF1, TP53, CEP83, ANKRD26
Column: EMBJ-40-e104844-s006.xlsx-sgRNA-Table_EV1
Caption: graphs were produced using GraphPad Prism 8 (GraphPad, San Diego, CA, USA) software. Table **EV1**  Table EV1  Click here for additional data file

Genes (7): ANKRD26, PIDD1, FBF1, TP53, CEP83, SCLT1, CEP164
Column: EMBJ-40-e104844-s006.xlsx-ICE-Table_EV1
Caption: graphs were produced using GraphPad Prism 8 (GraphPad, San Diego, CA, USA) software. Table **EV1**  Table EV1  Click here for additional data file

Paper: PMC7883297
